Source: Rummagene, which extracts columns of genes from supplementary tables. Genes are given as human symbols even where the study used another organism, and not in the table's order.

Genes (5): CAT GGCT GLS GLYAT UGT8
Column: jcm-09-00158.nxml--Estimated_Haplotypes_rs1534309_rs1527423_rs2070215
Caption: We also investigated the distribution of MCM7 haplotypes between AML patients and controls (**Table 2**)  Haplotype resultsGATGACGGCGGTCGTCATCGC

Paper: PMC7020054
